Paper: PMC11211426
Source: Rummagene, which extracts columns of genes from supplementary tables. Genes are given as human symbols even where the study used another organism, and not in the table's order.

Column: 41392_2024_1874_MOESM3_ESM.xlsx-MS_data-Name
Genes (574): AARS1, AASS, ABAT, ABCE1, ACAA1, ACAD11, ACADSB, ACADVL, ACAT1, ACLY, ACO1, ACOT2, ACSL1, ACTB, ACTN4, ACY1, ADH1A, ADH1B, ADH1C, ADH4, ADH6, AGL, AGMAT, AHCY, AHSA1, AIFM1, AK2, AK4, AKR1A1, AKR1C1, AKR7A3, ALDH18A1, ALDH2, ALDH4A1, ALDH6A1, ALDH7A1, ALDH9A1, ALDOA, ALDOB, ALYREF, AMDHD1, ANP32A, ANXA1, ANXA2, ANXA5, ANXA6, APCS, APEX1, APMAP, APRT, ARCN1, ARG1, ARHGDIA, ARPC4-TTLL3, ASL, ASPDH, ATAD3A, ATP2A2, ATP5F1A, ATP5F1B, ATP5F1D, ATP5PO, ATP6V1A, ATP6V1B2, BCLAF1, BLVRB, C4B, CA1, CA2, CACYBP, CAD, CANX, CAPNS1, CAPZB, CAT, CBR1, CBR4, CBX3, CCT2, CCT5, CCT6A, CCT8, CDC37, CES1, CES2, CHCHD3, CKB, CLTA, CLTC, COL1A1, COL6A3, COPB2, COX4I1, COX5A, CPNE3, CPS1, CRYL1, CRYZ, CS, CSE1L, CTH, CTSB, CTSD, CYB5R3, CYFIP1, CYP4A11, CYP8B1, DAD1, DARS1, DCD, DCTPP1, DCXR, DDX17, DDX39B, DECR1, DEFA1, DHRS4, DHX15, DLAT, DLST, DNAJA1, DPT, DPYS, DPYSL2, ECH1, ECHS1, ECI1, EEF1B2, EEF1D, EEF1G, EEF2, EHHADH, EIF2S1, EIF2S2, EIF2S3, EIF3B, EIF3C, EIF3D, EIF3I, EIF3L, EIF4A3, EIF4G1, EIF4H, EIF5, EIF5A, ELAVL1, ELOB, EMC2, ENO1, EPHX1, EPRS1, ERP44, ETFA, ETFB, EWSR1, EXOSC4, FABP1, FABP5, FAH, FAHD2A, FAIM, FARSB, FASN, FAU, FBP1, FEN1, FGA, FGB, FH, FKBP10, FKBP3, FLNA, FLNB, FMO3, FTCD, FTL, FUBP3, FUCA1, FUNDC2, GAA, GALK1, GANAB, GAPDH, GARS1, GATM, GCSH, GDI2, GLA, GLRX3, GNA14, GNB2, GNPNAT1, GOT1, GPT, GRHPR, GSR, GSTP1, GTF2I, H2AC12, H3-3B, H4C1, HAAO, HADH, HADHA, HADHB, HAO1, HBA2, HBB, HDHD5, HEXB, HINT1, HLA-B, HLA-C, HMGB1, HMGB2, HMGCL, HMGCS2, HNMT, HNRNPA1, HNRNPA2B1, HNRNPAB, HNRNPC, HNRNPD, HNRNPF, HNRNPH1, HNRNPK, HNRNPL, HNRNPM, HP, HPD, HPRT1, HSD17B10, HSD17B13, HSD17B4, HSP90AA1, HSP90AB1, HSPA4L, HSPA5, HSPA8, HSPB1, HSPD1, HSPH1, HTRA2, HYOU1, IDH1, IDH2, IGF2BP1, ILF2, IMMT, IMPDH2, IRS4, ISYNA1, IVD, JPT1, KHK, KRT1, KRT10, KRT14, KRT16, KRT18, KRT2, KRT31, KRT36, KRT6B, KRT8, KRT82, KRT9, LAP3, LARS1, LDHA, LDHB, LETM1, LGALS4, LMNA, LMNB1, LONP1, LRPPRC, LRRC59, MAT2A, MATR3, MCCC2, MCM5, MCM7, MDH1, MDH2, ME2, MGST1, MPST, MSN, MT1G, MTHFD1, MTTP, MYH9, MYL12A, MYL6, MYO1D, NAA15, NACA, NADK2, NAP1L1, NCLN, NCSTN, NDUFS1, NEFL, NEFM, NIPSNAP1, NIT2, NKAPL, NME1, NME1-NME2, NNMT, NNT, NSDHL, NT5DC2, NUCLEOLIN, NUDC, NUP93, OAT, ORM1, OTC, P4HB, PABPC1, PACSIN2, PAICS, PARK7, PC, PCBD1, PCBP1, PCBP2, PCCB, PCK2, PCNA, PCYOX1, PDAP1, PDE12, PDHA1, PDHB, PDIA3, PDIA4, PDIA6, PFKL, PFN1, PGAM1, PGAM5, PGK1, PGRMC1, PGRMC2, PHB1, PHB2, PHGDH, PIPOX, PKM, PMPCA, PNO1, PNPO, PNPT1, PON3, POR, PPA1, PPIB, PRDX1, PRDX3, PRDX4, PRDX5, PRDX6, PRKAR2A, PRKCSH, PRKDC, PRMT1, PRPS1, PRXL2A, PSAP, PSMA1, PSMA3, PSMA4, PSMA5, PSMA6, PSMA7, PSMB2, PSMB3, PSMB4, PSMB5, PSMB6, PSMB8, PSMB9, PSMC1, PSMD1, PSPH, PTBP1, PTGES3, PTMA, PTMS, PUF60, PYGL, QDPR, QPRT, RAB1A, RAB1B, RAB5C, RAB7A, RAC3, RACK1, RAN, RANBP1, RAP1B, RBBP4, RBBP7, RBM8A, RBMX, RCC1, RCC2, REEP6, RIDA, RPL10A, RPL11, RPL12, RPL13, RPL14, RPL15, RPL18, RPL18A, RPL22, RPL23A, RPL24, RPL27A, RPL3, RPL30, RPL31, RPL32, RPL34, RPL35, RPL35A, RPL36, RPL36A, RPL37A, RPL4, RPL5, RPL7, RPL7A, RPL8, RPL9, RPLP2, RPN1, RPN2, RPS10, RPS11, RPS12, RPS13, RPS14, RPS15A, RPS16, RPS18, RPS19, RPS2, RPS20, RPS21, RPS23, RPS25, RPS26, RPS27, RPS28, RPS3, RPS3A, RPS4X, RPS5, RPS6, RPS7, RPS8, RPS9, RRBP1, RTN4, RUVBL1, RUVBL2, S100A8, SARDH, SARNP, SCCPDH, SEC11A, SEC22B, SEC61B, SELENBP1, SEPTIN2, SEPTIN9, SET, SF1, SFPQ, SFXN1, SH3BGRL3, SHMT1, SIAE, SKP1, SLC1A5, SLC25A3, SLC25A5, SMCHD1, SNRNP200, SNRPA1, SNRPD2, SNRPD3, SNRPF, SOD1, SOD2, SORD, SPRYD4, SRRM1, SRSF2, SRSF3, SRSF6, SRSF7, SSB, SSBP1, SSR3, SSR4, SSRP1, ST13, STMN1, STOML2, SUB1, SUCLA2, SULT2A1, SUMO1, SUMO2, SYNCRIP, TALDO1, TARS2, TBCA, TBL2, TCP1, TFRC, TGFBI, THRAP3, TKFC, TMED2, TMED7, TMPO, TNC, TPI1, TPM3, TPT1, TRAP1, TUBB4B, TUFM, TXN, TXNL1, UBA1, UBA2, UBC, UBE2V2, UBXN1, UCHL1, UGDH, UGT1A6, UPB1, UQCRC1, UQCRC2, UQCRH, UROC1, VARS1, VCL, VCP, VDAC1, VDAC2, VDAC3, VIM, WDR3, XRCC5, YARS1, YBX1, YWHAB, YWHAE, YWHAG, YWHAH, YWHAQ, YWHAZ

Column: 41392_2024_1874_MOESM3_ESM.xlsx-Proteasome_pathway-Name
Genes (15): PSMA1, PSMA3, PSMA4, PSMA5, PSMA6, PSMA7, PSMB2, PSMB3, PSMB4, PSMB5, PSMB6, PSMB8, PSMB9, PSMC1, PSMD1

Column: 41392_2024_1874_MOESM4_ESM.xlsx-E3_ligase-Name
Genes (10): MARCHF5, MID1, RBX1, RLIM, RNF126, RNF13, RNF213, STUB1, TRIM33, UBR4
